Source: Rummagene, which extracts columns of genes from supplementary tables. Genes are given as human symbols even where the study used another organism, and not in the table's order.

Genes (45): BMP6, CCL11, CCL16, CCL2, CCL5, CCR5, CD86, COL1A1, COL1A2, COL3A1, CREBBP, CXCL1, CXCL11, CXCL2, CXCL6, CXCR6, FOS, GAPDH, GDF5, ICAM1, IFIH1, IFNGR1, INHBA, JUNB, LTBP1, LTBP2, LTBP4, NFATC1, NFATC2, NFKB1, PDGFB, SERPINB9, SMAD3, SMAD4, SMAD5, SMAD9, STAT1, STAT2, STAT3, STAT4, STAT5B, TGFB1, TGFB2, TLR3, TP53
Column: 12879_2018_3493_MOESM1_ESM.docx-0-Gene_Symbol
Caption: In patients with functioning grafts, protocol biopsy was performed at 36 months using an **1**  Table S1. Selected genes for intrarenal mRNA gene expression analysis in protocol biopsy at 36 months after transplantation; Table S2. Characteristics of the patients with late protocol biopsy; Table S3. Maintenance immunosuppressive therapy during the study; Table S4. Intrarenal mRNA gene expression in protocol biopsy at 36 months after transplantation according to presence of IFTA. (DOCX 40 kb)

Genes (18): CCL11, CCL16, CCL2, CCL5, CCR5, CD86, CXCL1, CXCL11, CXCL2, CXCL6, CXCR6, FOS, ICAM1, IFIH1, JUNB, SERPINB9, STAT1, STAT4
Column: 12879_2018_3493_MOESM1_ESM.docx-3-Gene_Symbol

Paper: PMC6238264
